Paper: PMC8437376 (part 5 of 14)
Source: Rummagene, which extracts columns of genes from supplementary tables. Genes are given as human symbols even where the study used another organism, and not in the table's order.

Column: NIHMS1737338-supplement-2.xlsx-11-Gene_Symbol
Caption: 55 isoform co-expression modules by analyzing the gene and isoform transcriptomes (Tables S8 and **S9**)
Genes (410): MNS1, CFAP90, DNAH9, PIGC, DTNA, CFAP95, MORN1, SKA2, CFAP299, C10orf67, ULK4, CFAP52, ARMC2, SPATA18, LIMS1, PROB1, C22orf15, MATN2, TMEM219, ARMC3, MTMR2, MOK, NEK11, RSPH14, RASEF, FOXJ1, ZNF20, DNAJC25, IQCK, ITGB5, CFAP58, ZSCAN1, HNRNPF, RIBC1, SULF2, HKDC1, UNC119B, CFAP69, ZBBX, C10orf105, CFAP77, IGSF1, ABAT, DRC12, MUC20, CFAP251, UNC93B1, GATM, SPAG16, CCDC69, DNAH11, HCRT, STK33, PIERCE1, DRC10, TMEM231, SLC27A6, CFAP43, IFT56, MAPK10, FAM81B, CCDC13, RAB34, ODAD2, NME9, KCNE5, ANKMY1, DNAH6, WDR93, CCDC191, KCNJ16, NPHP1, GASK1B, DCDC2, TP53AIP1, TCF7, ODAD3, GALNS, DYNC2LI1, CAPS, MYLK3, CFAP107, SPA17, CD44, TEKT4, CCDC180, DRC3, DNAAF19, SNX31, CLXN, MTRR, MEI4, AK8, CCDC160, CIMIP6, MYCBP, ECM2, DNAI4, AKAP14, DNAH5, SPATS1, LMO2, ZNF474, CATSPERD, TTC34, CCDC74B, FMO3, BCAN, KIF9, PDLIM5, CFAP161, EFCAB12, CFAP263, ZNF396, CCDC40, SLC6A11, GMPR, SPAG6, DNAAF8, CFAP61, CNMD, CCZ1B, RPGR, TPPP3, TOGARAM2, DRC2, TM9SF1, NHLRC4, LRGUK, TCTN1, TEKT1, CCDC78, PSAT1, EFHC2, NSMF, PRR5L, RSPH1, INVS, KIF6, OXT, LRRC28, LCA5L, DRC1, CFAP46, CFAP57, TCF7L1, ALDH9A1, TEX9, TMEM254, HIPK3, COMT, CFAP144, CFAP73, LTB4R2, CCKAR, ENKUR, SLC41A3, C11orf97, NEK5, ACAP1, ZNF487, RIIAD1, PPP1R7, CASP9, TSNAXIP1, FAM216B, GLIS3, SPATA4, RSPH4A, FBXO36, PRR29, CFAP65, SRI, ODAD1, HOATZ, SAXO4, SLC16A5, TKTL1, CNGA4, DYNLRB2, HERC2, LRRC46, SLC47A2, MGST1, UBXN11, TMEM107, AK1, DAW1, CABCOCO1, C6orf118, MLF1, CD109, DNALI1, WDR38, RASSF9, C6orf52, TMEM67, ZDHHC1, CFAP300, SAXO2, COQ8B, HYDIN, CFAP96, EFHB, PFDN6, RIPK1, SPATA17, NPFF, ABCD4, SPAG8, SGCE, CFAP418, AKAP3, RBM43, ABI3, CASP8, ANKRD66, DRC11, LIX1, SULT1C4, CFAP126, SPMIP6, TEX26, MARCHF10, FANK1, CAPSL, GLB1L, AVP, CFAP91, ECT2L, CNTLN, CACNG6, FAM181A, BBOX1, AK7, DNAJB13, PPP1R42, SPAG1, HACD4, LRRIQ3, ELL3, PDSS1, SYNC, DNAAF4, MEIG1, OSCP1, CFAP119, ODAD4, PSPH, BAIAP3, EFCAB10, ZC2HC1C, NKX2-2, CCDC146, TTC12, RASSF10, PRDM5, CFAP276, CEACAM21, IFI27L1, LRRC70, LRRC23, RGS22, LDLRAD2, PEX2, ROPN1L, POLR1C, LRRC34, DLEC1, CIMAP3, PMCH, RGS5, TSGA10, KATNAL2, CIMAP1B, VPS53, ARHGAP5, CCDC170, DNAH10, UBXN10, WDR49, NUP62CL, CFAP221, DNAI1, GRAMD2A, DERL3, ZNF599, AQP4, RSPH10B, SDC2, ZMYND10, ITM2C, RPL35, PFKM, TFF3, PLTP, DYNC2H1, PLAAT5, BTBD17, HAPLN3, SLC23A1, DYDC2, SCAMP4, GLT8D1, KCNRG, ZNF19, TTC21A, ELN, DRC9, ANKDD1B, DNAAF11, NECAP2, ITGB4, FABP6, C21orf58, NXT2, ST6GALNAC4, PSME2, ZNF3, CD27, TNFRSF11B, ZNF227, CFAP53, C20orf96, GRIN3B, SLC40A1, C1orf141, PHEX, AGTRAP, IQANK1, ENTPD2, NOVA1, EFCAB6, C5AR1, ANXA1, CC2D2A, CCDC89, MYCBPAP, TLR1, FLT4, FBXO15, CIMIP2B, COL9A1, CFAP141, TMEM232, SPATA24, TMED1, NAALADL1, CD36, ARL13B, CIBAR2, FGGY, DRC7, RTL1, LRP2BP, IQCH, MARVELD2, CCDC39, DYNLT5, LRRC43, FAM47E, LRRIQ1, ZNG1B, LRTOMT, GALNT3, RFX2, SERPINB6, FAM187A, CFAP74, ENO4, CD99, TTLL9, DNAI7, ACTR6, TMEM190, CMIP, DNAH7, ZMYND12, KIF19, DNAH2, STMND1, HIGD1A, EFHC1, CRIP2, PHTF1, CFAP45, MORN5, LRIG1, TRDN, PABIR3, GAS2L2, TMEM138, PSENEN, TUBB4B, RIBC2, C2orf81, MDH1B, KLHDC9, CFAP44, PACRG, CFAP210, CIMIP2C, RASA3, ID2, SMPD2, DNAJB1, PIH1D2, IFT88, FASTKD3, CIMIP5

Column: NIHMS1737338-supplement-2.xlsx-11-Ensembl_Gene_ID
Caption: 55 isoform co-expression modules by analyzing the gene and isoform transcriptomes (Tables S8 and **S9**)
Genes (411): CD44, NPFF, SPATA18, CMIP, NKX2-2, RASA3, POLR1C, RGS5, MARVELD2, SYNC, SMPD2, FAM81B, CFAP46, CASP8, CIMAP3, ZMYND12, TP53AIP1, ULK4, DNAH6, PFDN6, CFAP107, ARMC2, CIMIP5, COQ8B, DNALI1, PDLIM5, MARCHF10, IFT56, MOK, MORN5, ZNF487, GATM, MUC20, FAM216B, LRIG1, FANK1, DYNLT5, RAB34, NAALADL1, FBXO15, C11orf97, ARL13B, ROPN1L, KATNAL2, FMO3, TEX26, PHTF1, GRAMD2A, EFHB, FAM47E, ID2, SPAG1, DRC9, IQANK1, BAIAP3, DRC12, PDSS1, MYCBPAP, FAM181A, KIAA2012, RIIAD1, HKDC1, CRIP2, C6orf52, TCF7, DRC1, DRC2, LRRC28, CLXN, LCA5L, ZDHHC1, C10orf67, FAM187A, WDR49, ENTPD2, PROB1, CIMAP1B, MGST1, DRC7, SDC2, CCDC40, CCDC170, CFAP251, LMO2, CFAP276, NEK11, MEIG1, DCDC2, DAW1, CFAP53, DNAH2, TMEM219, LRRC46, EFCAB6, DLEC1, ACTR6, HYDIN, SPATA4, ANKMY1, ZNF20, ELL3, RSPH10B, MORN1, DNAH7, ZMYND10, NSMF, AQP4, ST6GALNAC4, TEKT4, ZBBX, CCDC160, SLC40A1, ZSCAN1, CIBAR2, AK7, TLR1, OSCP1, STMND1, IFT88, CAPSL, SKA2, TFF3, RSPH1, DNAAF19, FOXJ1, CCDC78, CD27, HAPLN3, LRRC51, GASK1B, CFAP58, CFAP141, ZNG1B, AKAP3, SPAG6, SPATA17, SAXO4, UNC119B, CFAP44, KCNRG, CFAP91, C5AR1, TEX9, C6orf118, COL9A1, DRC3, HCRT, MYCBP, PMCH, PACRG, LRRIQ1, CCDC69, ECT2L, CEACAM21, BCAN, ARMC3, RTL1, GLIS3, TKTL1, DERL3, MLF1, PSAT1, LIMS1, CNMD, TMEM254, CFAP65, CFAP144, AGTRAP, RASEF, RSPH4A, RIBC1, EFCAB10, CFAP210, RPGR, ITM2C, TTC21A, AK8, ZNF396, CFAP73, SGCE, CD109, RIPK1, TSNAXIP1, AVP, TMEM231, SULF2, CFAP45, MEI4, TMEM190, SLC27A6, NME9, ACAP1, COMT, WDR93, CFAP95, ODAD1, LRRC23, ITGB4, DNAAF4, DNAI1, C21orf58, LRRC34, CCDC191, LRRC43, DYNC2H1, ABAT, FBXO36, CABCOCO1, ZC2HC1C, CD99, DNAAF11, DYDC2, CFAP69, DNAAF8, GLT8D1, EFCAB12, DTNA, HOATZ, CCKAR, ZNF3, PHEX, TMEM138, ITGB5, CFAP99, PIH1D2, CFAP161, DNAH10, TUBB4B, MYLK3, ODAD4, NEK5, GRIN3B, ZNF227, ENKUR, CFAP52, CFAP61, C10orf105, GMPR, AKAP14, RASSF9, ODAD2, DNAJB13, TCTN1, OXT, LDLRAD2, TEKT1, CNTLN, IFT70B, PRR29, NHLRC4, INVS, TMEM67, IGSF1, GALNT3, PPP1R7, TMEM107, PABIR3, SPA17, RPL35, TPPP3, ANXA1, CFAP90, MAPK10, DNAH5, LRRIQ3, SLC6A11, CCDC89, IFI27L1, DYNLRB2, UNC93B1, GALNS, LIX1, DRC10, DNAJB1, PPP1R42, CFAP300, CFAP418, SNX31, TMEM232, TNFRSF11B, BTBD17, NPHP1, FASTKD3, NXT2, ZNF474, CFAP119, SPAG8, C1orf141, PRR5L, TTLL9, RIBC2, SPATS1, UBXN10, CCDC74B, SPMIP6, ZNF599, PSENEN, SCAMP4, RASSF10, RBM43, DNAH11, IQCK, ODAD3, CACNG6, IQCH, ELN, DYNC2LI1, RFX2, PSME2, SLC47A2, DRC11, HIGD1A, CD36, MDH1B, EFHC2, MNS1, FABP6, SPATA24, UBXN11, CFAP77, KCNE5, CASP9, SULT1C4, ZNF19, CFAP43, RSPH14, HERC2, RGS22, CFAP206, CCZ1B, ANKRD66, HIPK3, CCDC13, VPS53, DNAJC25, SLC16A5, TM9SF1, LRP2BP, DNAH9, ARHGAP5, CATSPERD, SLC41A3, LRRC70, TSGA10, CIMIP2B, MTRR, TRDN, CC2D2A, PEX2, LRGUK, AK1, GLB1L, KLHDC9, SLC23A1, ANKDD1B, TMED1, WDR38, KIF19, ABCD4, NOVA1, DNAI4, KIF6, PIGC, CCDC146, LTB4R2, PLTP, CIMIP6, KCNJ16, CFAP299, SAXO2, ABI3, ENO4, TOGARAM2, NUP62CL, ECM2, CFAP263, MATN2, DNAI7, KIF9, FLT4, EFHC1, TCF7L1, CFAP74, C20orf96, SERPINB6, CIMIP2C, SRI, CFAP57, HNRNPF, PIERCE1, CFAP221, PLAAT5, PSPH, BBOX1, CCDC180, PRDM5, CNGA4, NECAP2, SPAG16, STK33, CFAP96, HACD4, TTC12, ALDH9A1, CFAP126, TTC34, PFKM, FGGY, C22orf15, MTMR2, CAPS

Column: NIHMS1737338-supplement-2.xlsx-12-Gene_Symbol
Caption: 55 isoform co-expression modules by analyzing the gene and isoform transcriptomes (Tables S8 and **S9**)
Genes (523): ARIH1, SLC27A5, ILF2, PIP4P2, POMC, TSGA10, ZNF506, NRL, NDUFA2, UROS, MINPP1, KTN1, EIF3M, HSBP1, CPNE4, RBM11, GOLGA4, SEPHS1, SUB1, GSAP, METTL21A, CDC42SE2, SEPTIN7, BMP2K, VPS50, RANGRF, MKRN1, YWHAH, ZC3H7A, GNG10, RPL9, MORN2, ABHD17A, KDM3A, ATP5ME, FBXW7, ZFAND5, NOMO1, BRD8, PDCD2L, CCNDBP1, ZNF101, ABI1, COX4I1, CAAP1, SEPTIN11, MATN2, SLIRP, SCOC, SCPEP1, ETFA, CLU, CLTC, ACAD8, RPL23A, SURF1, SRA1, KIF21A, CCN6, CCPG1, VPS29, RLIG1, ASAP2, TMEM255A, CFLAR, CALM2, TTC7B, TMEM167A, ERLEC1, COX6C, UQCC5, CDC23, NOMO3, ZCRB1, HNRNPK, ALKAL2, C1orf53, NENF, WBP1, RWDD3, LIG4, NDUFA3, IAH1, PCYT2, ZNF226, COX7A2, PCBP2, OFD1, MPC1, TMEM219, RMND1, KIZ, SOD2, M6PR, RHCE, TMEM232, NMNAT3, NME7, SDHAF3, PPM1B, ZFR, PLOD2, TRAPPC11, CDADC1, PCDH19, CALU, RBBP7, HNRNPR, PRIMPOL, APP, ALDH3A2, ATP5IF1, EIF1, UBA3, NAXE, ANKS1B, RFXAP, ALG13, GOLGA5, GSTM5, PPCS, TBC1D23, DHX15, ASTN2, ANKRD42, PPP1R21, DUSP3, PHF14, CMC1, GIGYF2, CCDC91, VIP, TYW3, FAM174A, SMYD3, NIPSNAP2, ITM2B, CISD2, PSMB10, TZMP1, TTC14, CCDC126, FHL2, SACS, HDDC2, NSMF, PTER, PIK3R4, SPINK9, VEGFB, FANCL, CYFIP1, GCSH, GLMN, SAV1, SMIM30, PGRMC1, HDAC3, SACM1L, RAB1A, TIMMDC1, ATP2B1, HSD17B11, FBXO4, DHX30, CELF4, FAM216A, NDUFA6, PSMA1, NFU1, LYSMD2, DMRTC1B, MBNL1, MCUR1, SLC44A1, MRPS7, NGLY1, TM2D1, MBNL2, CISD1, DMRTC1, GALNT2, JTB, BTBD10, ROGDI, PGK1, P4HTM, MCTS1, OAZ1, ATP5MF, TCEA2, TRIQK, GGCT, NDUFV3, NCOA7, PFDN6, CAT, NT5C3B, GPRC5B, ELP1, TDRD9, CNDP2, NUPR2, HACD4, ZNF277, SLC60A1, RABEPK, TMEM222, TASOR2, AMD1, PID1, TRAPPC13, CHST1, POLR2L, YAF2, CABLES1, ATP5F1C, DNAH9, PLEKHA3, LUZP2, PPIL4, EDEM3, PSMG1, UBE2B, CCT4, MZT1, PPP3CA, DMAC1, HERPUD1, CT45A1, RIMKLB, OSTM1, TUSC2, MGST1, ODF2L, ATP5MK, LAMTOR3, AMFR, BEND6, PPM1N, BCLAF3, DENND5A, DDHD2, ATR, BMAL1, MICOS10, C17orf75, MRPL33, ELOC, S100A13, AGFG1, PTS, CEP15, TEX26, HECTD4, RUFY2, RBM24, LRPPRC, SUGP2, UBE3D, PABPC4, VWDE, PALB2, NKIRAS1, GGPS1, C5orf63, AIG1, PRPF39, AATF, PDCD10, TAF1D, MRPS11, ZCCHC10, MRPL13, NDUFA1, SCG5, PDHX, APOO, LAP3, GPD1L, GCC2, DENND10, ALDH7A1, ATP5F1A, TFPT, WIPI2, PIGB, HSPE1, SNCG, NDUFB2, ATG5, NDUFB3, LRP12, NDUFAB1, ANXA7, C14orf132, CHLSN, GET1, FIP1L1, LYSMD3, SCFD1, UTP18, GUK1, SAP18, UBLCP1, MPP1, UQCRQ, HECTD2, HBS1L, SGIP1, COX17, DCAF6, KLHL2, SLC2A3, HERC4, TMEM258, PCDH20, MDM2, NLRP1, SERPINI1, DNAJC19, CREM, NDUFC1, CDC73, CASP8AP2, LAMTOR4, B3GALNT1, PSMA3, ORMDL1, SEC23A, MCEE, RERGL, MIA3, EPM2A, MRPL47, NQO1, MTLN, CMSS1, KCTD3, TMEM14B, TCEAL7, TATDN1, C5orf22, COQ3, RPL18A, NGDN, CBR4, GNPDA1, PSMD6, RPS10, NEMF, EOLA1, BOLA2B, COPS5, SCAF11, PSTK, TTC8, TMEM59, ATP5MJ, RPL17-C18orf32, ARV1, RBM39, IQCJ-SCHIP1, LDHB, SELENOW, NAA60, MBTPS1, USP6, MCRIP2, NECAP1, TRAPPC2, RSRP1, FERMT2, PPA2, CYRIB, ENOPH1, JAM2, OXR1, HSPA9, LMBRD1, CAPN12, ALG5, UAP1, C15orf61, STK26, CYLD, SLC25A3, VPS26A, ADIRF, FAM169A, MED31, PSMC6, NDUFA5, TJP1, USP16, ZNF487, SPCS2, NDUFB4, SCYL1, SART1, ATXN10, COX5B, HNRNPA2B1, BLOC1S6, ATP6V1H, CHFR, IDNK, AP5M1, OCIAD1, RAPGEF4, SPIDR, DYNC2H1, FBXO11, UQCRC2, SPRING1, FEZ2, UQCRB, BEX5, LRRC34, GBA1, AEBP2, PCNP, USP38, PITRM1, MRPS18B, SUN1, UBE2Q2, MRPS33, TRMT1L, FAM227B, SNX14, RHOC, RCN2, LGMN, TMEM54, RCN1, MTHFD1, MAST4, ALKBH5, SMIM12, NUPR1, MDH1, COX6A1, TCEAL1, FHL1, TXN, C2orf80, MTO1, ETFRF1, OPA1, SH3D19, MTMR1, AMZ2, HNRNPH3, SCRN3, USP8, C1D, DNAJC25-GNG10, CTSB, SMIM7, PSMB5, CAMK2D, ARPC1A, A1BG, PIK3R1, CAPN2, SLBP, PITHD1, LRIF1, CRIPT, MED12L, TXNDC15, CRYZ, NIF3L1, TXNDC5, HACE1, BAG1, ANKRD6, COPZ1, ACTR10, MTERF3, TYW5, ACADM, SMIM14, NDUFAF7, COMMD6, CEP20, OAT, WDR11, UQCC6, MRPL2, CLINT1, ATF2, NDUFB5, KRIT1, CCZ1, FUT8, APAF1, SNX10, TRMT61B, FAM228B, NOX1, NUP133, NPTX1, NSMCE1, NUP54, UBE2V2, EIF2S1, CWC15, MOB4, POC1B, RAP1A, GAD1, CARTPT, VAMP5, QPCT, BBIP1, KLHL12, MAN1C1, TXNL4A, STRAP, SNAP91, GFM2

Column: NIHMS1737338-supplement-2.xlsx-12-Ensembl_Gene_ID
Caption: 55 isoform co-expression modules by analyzing the gene and isoform transcriptomes (Tables S8 and **S9**)
Genes (518): SH3D19, B3GALNT1, LYSMD2, KCTD3, POLR2L, CCPG1, MCRIP2, TRAPPC13, NUPR1, CISD1, CHST1, LRPPRC, PSMD6, ZCCHC10, FAM174A, LRP12, NOMO1, PFDN6, MTMR1, HNRNPA2B1, PCBP2, ATP5ME, UBE2Q2, EIF3M, PCDH19, SART1, DNAJC25-GNG10, SEPTIN7, DNAH9, SCPEP1, COX5B, OSTM1, VAMP5, COX17, MOB4, C5orf63, PCYT2, MORN2, FAM227B, JTB, PCNP, EOLA1, NSMF, TRAPPC2, ZNF277, CHFR, BRD8, HERC4, NDUFC1, TRMT1L, ATP5MJ, SRA1, AMFR, BEND6, ZFR, NOMO3, GGCT, SMIM14, CRYZ, ACADM, PPP1R21, PHF14, LRRC34, CAT, MZT1, ABHD17A, CAAP1, RLIG1, HSPA9, QPCT, NAXE, NT5C3B, RUFY2, IAH1, GPRC5B, NDUFV3, ATR, DENND10, CAPN2, NPTX1, DMRTC1B, BEX5, PLOD2, ERLEC1, MED31, USP6, RHOC, PABPC4, RPL18A, ZCRB1, MTO1, UQCC5, RANGRF, COMMD6, GFM2, SAP18, MRPS18B, USP8, BLOC1S6, DNAJC19, FUT8, MRPL2, MRPS7, RBM39, NME7, SCFD1, CDADC1, NGLY1, MATN2, NGDN, SNAP91, AMD1, LYSMD3, COPS5, SEC23A, FANCL, RSRP1, SPRING1, DENND5A, SCOC, TYW5, CREM, TXNL4A, MTHFD1, LMBRD1, EDEM3, TMEM232, DHX15, GGPS1, TSGA10, MPC1, CDC73, ATP5F1A, C1D, MTLN, TM2D1, SLC27A5, COX4I1, UQCRB, PRIMPOL, SCAF11, PPCS, PALB2, STK26, SCRN3, WDR11, TATDN1, CYLD, GPD1L, CEP15, LAMTOR3, GBA1, PPM1B, TTC8, PTER, SCG5, USP16, HECTD4, AGFG1, SLIRP, CELF4, NRL, RERGL, GOLGA4, UBE2B, CNDP2, MRPL47, CARTPT, PDCD10, TTC14, NUP54, SGIP1, RBM11, RAP1A, MBTPS1, CMSS1, ATF2, EIF2S1, BMAL1, PPA2, OPA1, DCAF6, TMEM255A, KTN1, PGRMC1, CASP8AP2, ELP1, POC1B, PDHX, NDUFA3, HBS1L, TMEM222, STRAP, LIG4, HSPE1, CLU, APP, TMEM167A, KLHL12, ANKRD42, HERPUD1, PGK1, SUB1, ALKBH5, ADIRF, FAM228B, TCEAL1, TRIQK, NLRP1, MINPP1, MDH1, C2orf80, OFD1, POMC, VPS50, NAA60, SMIM12, HSBP1, FEZ2, MCTS1, CEP20, ATXN10, SPIDR, MBNL2, ACAD8, GAD1, RFXAP, NSMCE1, UQCC6, CYRIB, PSMC6, IDNK, TDRD9, TUSC2, ZC3H7A, CMC1, SCYL1, RBBP7, CISD2, SEPTIN11, GOLGA5, VEGFB, COX7A2, PSMB5, P4HTM, TJP1, LGMN, ALG13, MGST1, MTERF3, C1orf53, SDHAF3, ANKS1B, GET1, BCLAF3, SMYD3, NDUFB2, TXNDC5, SLC44A1, MICOS10, ATP5F1C, FAM169A, CAPN12, TCEAL7, TASOR2, SEPHS1, MBNL1, RWDD3, HNRNPH3, BOLA2B, ASAP2, ZNF101, UTP18, MRPL13, PIP4P2, OXR1, RAPGEF4, AIG1, NMNAT3, MRPS11, CCNDBP1, SUN1, CFLAR, SACM1L, TTC7B, CALU, WIPI2, SMIM7, RIMKLB, DMAC1, CCDC91, FBXO4, PDCD2L, EIF1, CAMK2D, PSTK, PSMG1, DYNC2H1, COX6A1, CCN6, RABEPK, ALDH3A2, AMZ2, CDC42SE2, PIK3R4, AP5M1, TFPT, DUSP3, CWC15, PITHD1, TZMP1, NUPR2, NECAP1, UQCRC2, MIA3, UAP1, NDUFB5, SUGP2, GCSH, EPM2A, VIP, MDM2, BMP2K, KRIT1, SAV1, VPS29, GIGYF2, RCN2, HACE1, BTBD10, NKIRAS1, DDHD2, CCT4, FERMT2, TMEM258, HNRNPK, FBXW7, NDUFA2, PSMA3, ENOPH1, PPIL4, ATP2B1, TAF1D, ZNF226, ALDH7A1, TMEM219, PITRM1, OCIAD1, UROS, RHCE, NENF, PIK3R1, CRIPT, MCUR1, VWDE, NOX1, NUP133, HECTD2, BBIP1, TRMT61B, MCEE, GLMN, SNX14, FAM216A, ARPC1A, MKRN1, A1BG, GALNT2, LOC730098, CTSB, NDUFB4, PSMB10, C15orf61, SMIM30, NDUFAB1, PTS, TYW3, APOO, TRAPPC11, SELENOW, RPL23A, CCZ1, BAG1, MAST4, VPS26A, RPL9, HSD17B11, OAZ1, FHL1, NEMF, TMEM59, NIF3L1, SACS, PPP3CA, ODF2L, GSTM5, RPL17-C18orf32, CDC23, GNPDA1, ITM2B, CHLSN, ANKRD6, ALG5, RBM24, SPINK9, MPP1, RAB1A, LAMTOR4, LAP3, COPZ1, NIPSNAP2, LDHB, MED12L, NFU1, SNCG, PID1, ANXA7, COX6C, UBA3, ATG5, APAF1, MRPL33, FBXO11, ACTR10, ARIH1, ATP5MK, AEBP2, CBR4, GNG10, SERPINI1, ZFAND5, MRPS33, UQCRQ, SLBP, LUZP2, C14orf132, ATP5IF1, GUK1, PIGB, TMEM14B, M6PR, HDAC3, FIP1L1, PSMA1, ILF2, SLC25A3, SLC2A3, FHL2, ORMDL1, ABI1, SPCS2, TCEA2, PPM1N, S100A13, TBC1D23, ZNF506, C5orf22, HACD4, TMEM54, KDM3A, CLINT1, ROGDI, NDUFAF7, NDUFA1, COQ3, ATP6V1H, CCDC126, SURF1, GSAP, YWHAH, ZNG1C, GCC2, KIZ, USP38, CPNE4, RPS10, TIMMDC1, RCN1, TXN, TEX26, HNRNPR, KLHL2, KIF21A, CALM2, ATP5MF, UBE3D, LRIF1, NDUFA5, CABLES1, UBE2V2, ELOC, YAF2, TXNDC15, ZNF487, ARV1, METTL21A, NCOA7, NDUFB3, MAN1C1, ETFA, SNX10, RMND1, DHX30, ALKAL2, PRPF39, OAT, C17orf75, NDUFA6, NQO1, PLEKHA3, SLC60A1, ETFRF1, HDDC2, JAM2, UBLCP1, WBP1, CLTC, ASTN2

Column: NIHMS1737338-supplement-2.xlsx-13-Gene_Symbol
Caption: 55 isoform co-expression modules by analyzing the gene and isoform transcriptomes (Tables S8 and **S9**)
Genes (356): PRKAR1B, NOS1, GDPGP1, PCSK6, SDS, BBX, AEBP1, SH3RF2, CPNE5, FLT4, EYA1, PRKAR1A, LPGAT1, RALGPS1, FOXP1, ALCAM, STRN, RABGAP1L, GPR108, ACTN2, MPPE1, ADRA2C, LRRN4, IKBKE, MAN1A1, AAMP, MME, STIM2, IQCJ-SCHIP1, PTP4A2, KLHL4, TMEM52B, NECAB2, TRAPPC13, GALT, PPP1R7, FKBP1A, RIC8B, TMEM45A, MAP7D2, CRIP1, VPS13D, MXRA7, MRAS, TIMM21, SYTL5, ATP5MJ, CACNA2D4, PEX2, RGS20, MEF2C, CCDC196, TDRD12, MOV10, GLP1R, ARPP19, THAP4, ACSL1, AOAH, USH1C, HCRTR1, TKT, FBN1, LCTL, DRD1, RBFOX3, RGS9, RUNX1, SLMAP, ABLIM2, TPBG, HTR2C, PSMB10, PCP4, NIPAL1, SLC6A9, ACVR1C, PCDHGA1, KCTD17, ISCU, SLC33A1, NPFFR2, CAPN3, MACF1, VAT1L, LRIT2, DDX54, PNMT, CNFN, ADORA1, NTSR2, APOC1, ITGB1BP1, B3GALT5, KLF5, RGS14, NCAPG2, UPB1, GNG7, RBPMS, ACE, TPD52L1, LINGO3, YY1AP1, LIMCH1, KCNAB1, MEGF10, COMMD10, ARPP21, FAM222A, SYNDIG1L, DMTN, FHIT, IMPG1, EEIG1, SLC25A25, DRD2, HTR3A, TMOD3, PLAUR, ZNF862, CTNND2, METTL23, THBS4, HAGHL, HTR6, RBM20, KCNIP2, CRADD, IGSF5, GPX2, MALRD1, PLB1, GSG1L, DACH1, CDHR1, MOB3B, SMIM12, FABP6, ZMYM2, ADCY3, CHRM4, PDE4DIP, NAPG, SIK3, ECE2, IFT54, RABL3, RASGRP2, SLC35D3, DIRAS1, PTPN5, LAMB2, EXD2, AGPAT1, HPS4, ARPC4-TTLL3, DST, SCN4B, S100A1, TUNAR, OR52W1, AKAP8L, ADISSP, TNFSF8, SFN, SLC39A13, PIERCE1, SLC35F3, GPR88, CCDC152, ALG8, HPCA, ACHE, FAR2, XRRA1, SCARB1, LRRC43, ZEB2, COCH, FOXE3, SPN, CAMK4, SLC10A4, GCH1, GCDH, INPP5A, VAV1, PPP1R1B, USP36, HTR4, ADCY5, DBNDD2, TTC22, PHACTR1, BATF, PCBP3, TMPRSS6, RAP1GAP, ADORA2A, TMEM54, APP, TH, TBL1X, STK32C, PTGES3L, MCTP1, SHBG, CDC50B, CRYBG3, RMDN1, ONECUT2, GPR6, TTC12, DLG1, APLP2, WNT6, GPR52, CYLD, WNK1, LRPAP1, MGST1, CA14, PENK, LSM7, RASD2, ARHGAP32, LDLRAD4, SYNPR, IL17RA, CCDC88C, RESP18, KLC1, ZSCAN5A, KLHL32, ANKRD34B, ARHGAP27, COL17A1, SV2C, WWP1, CIART, KCNN3, STING1, RARB, BCR, MRPL42, DDO, FARP2, MPZL1, PMEPA1, UTRN, DGKB, PDE1B, KCNH2, NOMO3, MINDY4B, SLC14A2, ENTPD3, TAC1, LPXN, GANC, PLA2G6, PDYN, PAM, NCOR2, EFEMP1, GOLGA8J, ECHDC2, DIRAS3, GINS3, AMBN, ARMH1, NPIPA7, IFT122, MAD1L1, PCP4L1, BLMH, ADGRD1, PPFIBP2, DACT2, GOLGA8R, TACR1, RYR3, DGAT2, CAP1, NFU1, PSMC3, FLOT1, KREMEN1, PDGFRL, DOCK4, DDIT4L, PPP3CA, TMEM91, LAMP5, LHFPL1, GOLT1A, HK3, PPP1R1A, EML1, CLCC1, GMPR, ZFP69, NRN1L, PLEKHA5, ANO3, OTOF, AQP5, TYMS, KCNH4, C6orf141, TESC, GPR55, DENND2B, CCDC78, KANK2, PPP2R2C, PNCK, CA12, MAN1A2, HTR1D, SLC9A5, HAPLN4, OBSCN, ZFAND3, PDIA6, REEP4, PHKA1, PPP1CA, KDM4C, BSPRY, IGSF22, CHCHD3, SREBF1, BCL2L10, METTL17, PBX3, NDRG1, TOM1, SCTR, RHOF, DCAF5, GPAT2, MADCAM1, KHDC1L, SORBS1, MTMR12, RHOQ, DDC, LRRC10B, OXTR, DUSP14, DGKH, SLC25A23, KRTCAP3, ELAPOR1

Column: NIHMS1737338-supplement-2.xlsx-13-Ensembl_Gene_ID
Caption: 55 isoform co-expression modules by analyzing the gene and isoform transcriptomes (Tables S8 and **S9**)
Genes (352): MACF1, KANK2, KLHL32, TMEM45A, PNMT, ATP5MJ, TTC12, TTC22, VAT1L, HPS4, CA14, CRYBG3, HTR3A, IL17RA, CYLD, ELAPOR1, IMPG1, BBX, GMPR, HAGHL, SLMAP, CCDC88C, BCR, PCSK6, PTP4A2, DDX54, LRPAP1, RASD2, ANKRD34B, ZMYM2, DGAT2, ALCAM, PHACTR1, SLC9A5, LINGO3, EEIG1, SCN4B, NOMO3, SLC39A13, ADORA1, CIART, AKAP8L, RARB, SORBS1, TMEM54, METTL17, DDIT4L, TESC, PCP4, RBPMS, DRD2, MAN1A1, LRRC43, FLOT1, SFN, MADCAM1, LPGAT1, PMEPA1, USP36, CRIP1, FABP6, PPP1R1A, TH, RUNX1, ACE, RGS9, NTSR2, USH1C, KCNAB1, ZNF862, BSPRY, MOB3B, ADGRD1, RBFOX3, ARHGAP27, SCTR, CTNND2, MXRA7, OBSCN, VPS13D, RHOF, RGS14, ARPC4-TTLL3, TYMS, RIC8B, THAP4, COCH, NRN1L, SYNPR, MARS1, PPP1CA, FAM237A, APLP2, PBX3, RESP18, ZEB2, GSG1L, PPP2R2C, KRTCAP3, LAMB2, NPIPA9, MPPE1, LRRC10B, PCBP3, ABLIM2, DDC, GOLT1A, KCNIP2, NDRG1, APP, GPR88, SHBG, NCAPG2, DST, DGKH, RASGRP2, PPFIBP2, GPR55, GDPGP1, SIK3, FBN1, CA12, GOLGA8R, LAMP5, ACVR1C, IGSF5, OXTR, RABGAP1L, PDGFRL, MINDY4B, PRKAR1B, CPNE5, WWP1, GCH1, SLC35F3, PDE4DIP, MPZL1, ACSL1, ARPP21, ENTPD3, CACNA2D4, PLB1, PPP1R1B, ADCY3, CHRM4, CCDC196, FHIT, ARMH1, MOV10, CDC50B, KLF5, GLP1R, SYTL5, BLMH, KCNH4, GPR6, PTPN5, PHKA1, SLC14A2, KLC1, ALG8, B3GALT5, TMOD3, PPP3CA, MRPL42, TKT, DDO, MEF2C, PSMC3, DIRAS3, TNFSF8, DIRAS1, AGPAT1, COMMD10, NOS1, LRRN4, WNK1, ADRA2C, STIM2, PDYN, REEP4, AMBN, AOAH, EFEMP1, CRADD, PRKAR1A, THBS4, GCDH, EXD2, KLHL4, LRIT2, UTRN, GANC, DOCK4, GPR108, IFT54, TUNAR, SDS, ONECUT2, PLA2G6, TMPRSS6, NIPAL1, PSMB10, NFU1, HAPLN4, FOXP1, AAMP, WNT6, HTR6, SLC25A25, RBM20, ARHGAP32, SLC25A23, PNCK, CDHR1, TPBG, FARP2, GALT, MAP7D2, KHDC1L, MALRD1, LPXN, SLC35D3, IFT122, MAD1L1, FAM222A, PIERCE1, SPN, HTR4, METTL23, DMTN, CCDC152, RHOQ, GPX2, LSM7, LHFPL1, S100A1, DENND2B, TPD52L1, ADISSP, PPP1R7, DRD1, CAP1, SYNDIG1L, SREBF1, FLT4, OTOF, LIMCH1, MME, DACT2, ANO3, PDE1B, HCRTR1, EYA1, TACR1, HK3, GNG7, TAC1, PTGES3L, APOC1, TMEM52B, PLEKHA5, ITGB1BP1, FAR2, MCTP1, HPCA, ZFAND3, SLC6A9, EML1, KCNN3, SV2C, TBL1X, ECE2, ADCY5, CNFN, PCDHGA1, NECAB2, SLC10A4, RMDN1, ZSCAN5A, LCTL, TMEM91, HTR2C, OR52W1, RGS20, SCARB1, XRRA1, NAPG, HTR1D, LDLRAD4, CHCHD3, MTMR12, MAN1A2, GINS3, DGKB, ARPP19, RALGPS1, KCTD17, SH3RF2, CCDC78, AEBP1, KREMEN1, AQP5, KCNH2, GPR52, RABL3, SMIM12, BCL2L10, DBNDD2, PEX2, KDM4C, TOM1, ADORA2A, DLG1, STK32C, CLCC1, PAM, SLC33A1, FOXE3, BATF, PENK, RAP1GAP, GPAT2, MRAS, RYR3, UPB1, VAV1, NPFFR2, MEGF10, PCP4L1, TIMM21, FKBP1A, INPP5A, ISCU, TDRD12, CAPN3, GOLGA8J, STRN, ZFP69, COL17A1, ECHDC2, MGST1, IGSF22, C6orf141, TRAPPC13, ACHE, YY1AP1, CAMK4, PLAUR, PDIA6, ACTN2, STING1

Column: NIHMS1737338-supplement-2.xlsx-14-Gene_Symbol
Caption: 55 isoform co-expression modules by analyzing the gene and isoform transcriptomes (Tables S8 and **S9**)
Genes (318): ANKLE2, KANSL3, DLG5, SIRT6, TRPV1, STRN4, PVRIG, WDR90, CBS, RNF4, CHMP7, SLC37A3, RPS19, MRTFB, SLC39A9, SPATA31G1, MAU2, TMEM108, PLEKHA5, EXD3, MVD, ATP5MF, PPP1R3F, CLPTM1, ST6GAL1, NPIPB5, RAVER1, GLI4, PCNX3, MPRIP, FIMP1, CANX, PICK1, SMPD3, FAM234A, POLR3A, LRP1, WDR6, BSDC1, CLNS1A, ACLY, ZNF28, ZNF577, BBS1, FOXK2, HIC2, NPEPL1, ACOX3, SRC, VPS53, MST1, ZMIZ2, CHD4, WIPI2, SEZ6, RBM14, MATR3, LENG8, KSR1, DENND6B, L3MBTL1, LIMCH1, RNF44, SFI1, DECR2, GATD3, SPEG, MIER2, OSBPL5, PHAF1, LARP1, RBBP4, ALG11, MCOLN1, PDLIM7, NOL9, TRIM65, OGT, NCAM1, IGF1R, SUMF2, RETREG3, KIRREL3, PHF12, MAST2, ABCD4, REX1BD, POLR2E, ARFGAP2, PKD1, ARL17A, CNOT1, CYB5R3, TMEM201, GDPD5, SMARCA4, CLIP1, PIGQ, MRI1, RACK1, ARRB1, CTSB, CDC34, DDX17, RANBP3, NPIPB3, DUOX1, ZNF792, ADGRL1, CCDC57, DDX6, NOP58, ZNF251, ZNF554, ARHGAP35, NCAN, SART3, SMG1, SGTA, ANXA6, VWCE, ERCC1, ANKRD13B, PTPRU, ADAMTS10, NAPRT, SPDYE2B, TLE5, ERGIC1, LRRC45, ZNF750, DHX30, TMEM132A, TBCD, ARMC1, TRAF4, ZNF292, ABCF1, RPS6KB1, METTL26, BRD8, ZNF852, KALRN, RHOF, LASP1, CSAD, KIF1B, C11orf42, ABCA3, CACNA1C, TSC2, KANTR, STRN3, UPK3BL1, PTPN18, SPIRE2, FAAP100, SAMD14, SNRNP35, CRLF3, GRIK5, EPN2, ANKS1B, SLC25A29, EXOC3, ZNF17, MOK, NUP62, DDX51, HDAC4, S100PBP, PBX1, PRELID3A, NFIC, DVL3, PMM2, ZFYVE26, DNMT1, NCOA6, TMEM14B, ELK4, RPAIN, PMF1, ASIC1, AVIL, NEBL, IGSF6, CFAP410, ELP6, ZNF574, UBAP2L, SLC25A44, RALGPS1, ZNF33A, TTYH3, EVL, ZNF814, EMID1, GNAI2, GOSR1, ARPC2, G6PC3, WDR26, ZNF638, HDLBP, SMC1A, SPDYE3, MYO9B, DNAJB6, SLC23A2, MYO1F, ZNF506, ZNF160, KDM2A, CDK10, CLCN6, TNFRSF25, NEK9, STK25, AKAP8L, AACS, DLGAP1, UBE2V1, GNB1, UVSSA, DNM2, EIF3C, MIB2, PHYKPL, SNRPD3, ZNRF1, G6PD, ATXN2, EPS15L1, KANSL1, SLC22A23, SNF8, ST3GAL2, SPDYE1, NDUFA3, NPIPB4, CHID1, SPDYE2, BLCAP, IP6K1, NUP98, MAP2K2, SMG6, GIGYF2, UBFD1, KMT5A, MSH6, SNAPC3, PLBD2, PARP1, GCN1, LDLR, MLXIP, INTS11, RIF1, FAM193B, PAIP2, CSNK1D, ZNF746, CERS5, SPG7, MARK2, DLST, FAM50A, VRK3, NAB2, ANKRD54, CPSF4, ZNF605, SSH2, MGAT4B, NCAPH2, CPSF1, TNRC18, TRAPPC2, NR2C2, PSMG4, GGA1, PDXDC1, DPF1, ABCB8, BRSK2, SAR1A, PTPRS, NAV1, B4GALNT4, ZNHIT3, FADS2, TMC4, ZNF532, KLHDC4, POGZ, MRNIP, RGL4, SQSTM1, LUC7L, VARS1, PIGL, UBE2O, ARMC5, RGPD5, MED24, ZNF410, B3GAT3, TADA3, TMBIM1, GPR137C, LRP8, DIP2A, RELA, CHCHD5, ZNF493, ARHGEF12

Column: NIHMS1737338-supplement-2.xlsx-14-Ensembl_Gene_ID
Caption: 55 isoform co-expression modules by analyzing the gene and isoform transcriptomes (Tables S8 and **S9**)
Genes (315): ARHGEF12, SPEG, PHYKPL, TMEM201, KSR1, MIB2, SGTA, RPS6KB1, SAMD14, FOXK2, NUP98, TADA3, UBAP2L, LASP1, B3GAT3, UVSSA, ZNF574, ABCA3, PMM2, PLBD2, DLGAP1, HIC2, EXD3, SLC25A29, PRELID3A, LRP1, PAIP2, MARK2, RALGPS1, KIRREL3, KDM2A, DNMT1, DDX17, UPK3BL1, SMARCA4, SLC23A2, IGSF6, EIF3C, SPATA31G1, CNOT1, SLC22A23, PICK1, CDC34, PTPRU, CLNS1A, PARP1, GNB1, PTPRS, ANKLE2, TNRC18, SPDYE1, ZNF292, CHID1, GLI4, IP6K1, AKAP8L, B4GALNT4, SPDYE3, SLC25A44, NOP58, MYO9B, SSH2, CLPTM1, KMT5A, MPRIP, EXOC3, ATXN2, ANXA6, GIGYF2, SLC37A3, ADAMTS10, ANKRD13B, PSMG4, NEK9, OGT, CPSF4, LIMCH1, ARMC5, LARP1, MGAT4B, L3MBTL1, UBFD1, CTSB, REX1BD, VRK3, GATD3, RGL4, CPSF1, NAPRT, S100PBP, SMG1, AVIL, DHX30, EVL, ZNF251, BSDC1, IGF1R, DENND6B, NEBL, ST6GAL1, MATR3, UBE2O, LUC7L, ACLY, MAU2, GOSR1, RANBP3, SEPTIN2, KANTR, NOL9, ARHGAP35, RNF44, CCDC57, SPDYE2B, G6PD, NAV1, TMEM132A, MSH6, PHF12, ZNF33A, ZNF506, ZNF814, BRD8, CRLF3, CHMP7, UBE2V1, TMC4, RIF1, ZNF410, ASIC1, WDR26, VPS53, DECR2, RPS19, ZNF605, PIGQ, LRP8, DLG5, TLE5, CHD4, TMBIM1, DVL3, TMEM14B, MCOLN1, DNM2, BLCAP, CLIP1, ALG11, BRSK2, CSNK1D, ZNF750, AACS, DDX6, SNAPC3, RBM14, ZNF28, PCNX3, ZNF160, NCAN, SRC, RACK1, RETREG3, SLC39A9, ARPC2, SIRT6, MST1, PTPN18, FAM234A, ANKRD54, CDK10, NFIC, SNRPD3, PMF1, TSC2, TBCD, SEZ6, DNAJB6, ANKS1B, ZNF532, TRAF4, WIPI2, ZNF17, NPIPB4, ADGRL1, TMEM108, ZNF554, VWCE, NR2C2, RHOF, ZNF746, ERCC1, EPN2, ELK4, CFAP410, WDR90, RBBP4, DLST, SQSTM1, ACOX3, FIMP1, GCN1, FAAP100, ELP6, FAM193B, MAP2K2, MRTFB, SMG6, ZMIZ2, SFI1, CACNA1C, WDR6, NPIPB5, SMC1A, PHAF1, MRNIP, DPF1, GNAI2, ZNF493, ZNF577, CANX, GGA1, MLXIP, PDXDC1, OSBPL5, INTS11, SPDYE2, FADS2, ZNF638, RAVER1, LRRC45, MOK, ABCD4, ZNRF1, MYO1F, ZNF792, MIER2, NCAPH2, ARFGAP2, CSAD, DUOX1, SUMF2, TTYH3, CYB5R3, DDX51, SPG7, HDAC4, ARMC1, KALRN, ERGIC1, PIGL, PLEKHA5, GRIK5, TNFRSF25, LDLR, NUP62, MRI1, STRN3, SMPD3, ATP5MF, POGZ, ST3GAL2, KANSL3, RELA, CERS5, KLHDC4, SAR1A, STK25, SPIRE2, ABCB8, RGPD5, ARRB1, DIP2A, NCAM1, FAM50A, POLR2E, KIF1B, EMID1, G6PC3, MED24, HDLBP, CHCHD5, MAST2, GPR137C, PDLIM7, BBS1, EPS15L1, PKD1, CLCN6, ABCF1, PBX1, SNRNP35, RNF4, NAB2, VARS1, TRAPPC2, METTL26, CBS, ZNF852, STRN4, KANSL1, TRIM65, SNF8, LENG8, NCOA6, SART3, C11orf42, GDPD5, PVRIG, SPDYE5, TRPV1, NDUFA3, ZFYVE26, POLR3A, MVD, RPAIN

Column: NIHMS1737338-supplement-2.xlsx-15-Gene_Symbol
Caption: 55 isoform co-expression modules by analyzing the gene and isoform transcriptomes (Tables S8 and **S9**)
Genes (356): PGAP4, OLFM1, TMEM62, NSUN7, CBR4, RASGRP2, CUL4B, CSDE1, ITGB1BP2, MMP2, SPPL2B, C22orf42, STAU2, KCND2, MGAT4C, RFC4, MSANTD1, SYT17, TP53I3, KCNMB2, ATP5F1C, HPGDS, ING5, CHST1, DHRSX, BEX2, NKD2, PGM2L1, RAP1B, MSMO1, CKAP2, KCNJ5, TFF3, KAT6B, RAB27A, TENM1, SLC40A1, RDX, FYN, CHST9, ANXA3, CDKN1C, ATP6V0B, SLC3A2, PCDH10, TSGA10, GNS, ARMC6, CNTN6, LHFPL6, PROX1, RINL, TUBE1, HMCN1, TBC1D7, CDH8, SLC37A2, BDNF, GRIN3A, TBC1D16, TIMM17B, PANK1, MVB12A, HSD11B2, C1orf53, MAP4K1, CD247, LACTB, SPSB3, CAPN7, HACD3, YIF1B, RNF220, PAWR, ATP11C, RPA3, PRSS12, ACTG1, RPAP3, ARHGEF16, PTGES3L-AARSD1, EHHADH, SLC1A4, SMAD4, IL3RA, BMAL2, ADAM15, ELAVL2, DMTF1, TSHZ2, MOXD1, LUZP2, IRAK2, WNT4, FDPS, CCDC74A, CYRIB, KERA, PDGFB, SEMA5A, ANO10, ARHGAP18, CMPK2, GGH, RIT2, GALE, YBX2, DENND1B, SPDL1, CHRNA7, IFT22, HAS2, CALML3, OPRK1, GALR1, DAP3, BEST4, ARTN, CADM1, CACNA2D3, SMYD2, NR2C1, KITLG, KANSL1, SUMF2, TCF7L2, VCAM1, DCBLD1, FAM124B, EPHB3, CFAP68, RGS8, MAST4, HDGFL3, CCDC141, AKAP12, FSTL1, PPBP, MACROD1, PARP10, ZFHX4, CCDC32, DDX47, FAM114A1, MC4R, NHSL1, NOL3, CSPG5, CREG1, PI15, SLC35A1, APBA3, NEGR1, TPM1, GFUS, UBE2J2, TC2N, STRADB, COMMD8, SPMIP5, AP3M2, SNAP91, DRAM2, TAF9, RAB3C, CNTN4, PPIH, DNAL1, TAL1, QRFPR, RNF152, LHX9, HACD1, AK9, NDRG4, OXA1L, PDZRN4, SLC2A6, EPCIP, TGDS, EMX2, ZAP70, HEATR5A, CHRM2, MXRA5, SYNE4, PRMT1, POLR3F, KAT5, DEAF1, SCHIP1, PDE5A, HMGCS1, ACHE, SUDS3, TMEM120A, ETS1, MED24, PRR5, ANKRD42, CBLN2, RGS3, NUP42, RPL6, TRABD2A, IRF5, UBE2D2, LRAT, SMPDL3B, MYO19, CFHR1, TRA2A, SLC38A6, NECAB2, MRPL19, CHRFAM7A, CIBAR1, ASB2, C2CD4B, KDF1, BLTP1, GALNT3, CPNE4, LRR1, NTNG1, C19orf81, SAMD5, DPY19L4, TBCB, DDAH2, LRRD1, PRICKLE1, KIF22, MAGED2, HAUS2, ADCK5, CEACAM21, IMMP1L, RTRAF, TMEM267, PFDN4, LIPJ, DMAP1, PACRGL, NOTCH4, DACH2, ZFHX3, KLHL13, INIP, RSL24D1, ZFYVE1, ZC2HC1B, FCHSD1, ZIC4, TLL2, BAG4, TAF5L, GNPDA1, IER3, CD226, LMO1, PAK6, RAB3B, PRIMPOL, B3GNT7, CPLANE1, ADAMTS16, MYBPC2, WDR45, DCTN4, FUT1, SPIDR, S100A10, CCDC90B, NTS, NXPH1, CTNNB1, LRRC17, POGLUT2, TP53BP1, PYCR1, SCML4, LDLR, NREP, SETD9, RFNG, NBL1, CBLN4, TFG, SLC26A11, ANOS1, STARD3NL, NAALADL1, ZYX, SCLT1, RPL8, FIGN, SCLY, LEF1, FRMD8, CAPN1, SIAE, PIP5KL1, RGS19, ARL1, SNCA, PANK3, SEZ6L, SACK1G, ALK, IHH, EDNRA, MKRN1, NAGS, WLS, CHL1, FAM241B, KLK10, SNRPN, VWC2L, RDH13, NADK2, ANO2, SLITRK6, LAMA4, EGFL6, CALB2, NEFL, TBL1XR1, SLF1, CFAP61, SLC25A14, CNTNAP2, ZNF420, PALM2AKAP2, SUSD4, LAMB3, ID4, BBS9, RABGGTB, NCMAP, LRRTM3, TATDN3, CRTAC1, PODNL1, CHST2, CPAMD8, DEFA5, OPRM1, RGMA, ERGIC2, GBX2, KRT18, METTL5, SSR2, CRISPLD1
